Paper: PMC12481447
Gene lists read by software from the paper's tables and supplementary files (Rummagene). Names were converted to human gene symbols, whatever the organism studied; row order is not kept.

Column: CAM4-14-e71278-s001.docx-0-Table_S1_52_pyroptosis-related_genes_from_prior_reviews
Genes (52): AIM2, BAK1, BAX, CASP1, CASP3, CASP4, CASP5, CASP6, CASP8, CASP9, CHMP2A, CHMP2B, CHMP3, CHMP4A, CHMP4B, CHMP4C, CHMP6, CHMP7, CYCS, ELANE, GPX4, GSDMA, GSDMB, GSDMC, GSDMD, GSDME, GZMA, GZMB, HMGB1, IL18, IL1A, IL1B, IL6, IRF1, IRF2, NLRC4, NLRP1, NLRP2, NLRP3, NLRP6, NLRP7, NOD1, NOD2, PJVK, PLCG1, PRKACA, PYCARD, SCAF11, TIRAP, TNF, TP53, TP63

Column: CAM4-14-e71278-s001.docx-1-gene
Genes (324): A2ML1, ACP5, ADA, ADAMDEC1, ADH1C, ADRA2C, ADRB2, AGR2, AIM2, AKR1B10, AKR7A3, ALDH1A1, ALDH1A2, ALOX15, ALOX15B, ALPK3, AMOT, ANGPTL4, ANXA8, APOBEC3A, APOL1, APOL3, AQP3, AQP5, ASB2, ASRGL1, ATP7B, B4GALNT3, BASP1, BATF2, BMP3, BNC1, C1QA, C1QB, C1QC, C1R, C1S, C3AR1, C4BPA, CA2, CALML3, CAPN5, CAPS, CASP1, CASP14, CAV1, CCL18, CCL3, CCL4, CCL5, CD109, CD163, CD2, CD274, CD3D, CD3E, CD40, CD53, CD7, CD8A, CDH16, CDH3, CEACAM5, CEACAM6, CHST6, CLCA2, CLDN1, CLDN10, CLDN3, CLDN9, CLEC2B, CLEC7A, CLGN, CLIC6, CMTM8, COL17A1, COL7A1, COL9A2, CP, CPA4, CRABP1, CRYM, CSF1R, CST6, CST7, CSTA, CTSW, CTXN1, CXCL10, CXCL11, CXCL13, CXCL9, CYBB, CYP24A1, DACH1, DCDC2, DDAH1, DEGS2, DNALI1, DSC3, DSG3, DUOX2, ECHDC3, EFEMP1, EFHD1, EHD2, EMX2, ENPP5, ENTPD8, EPS8, EPS8L3, EPSTI1, FABP5, FAM107A, FAM3B, FAM3D, FAT2, FBXO2, FCER1G, FCGR3A, FGFBP1, FOLR1, FOXA2, FOXA3, FOXJ1, FOXN1, FSCN1, FST, FZD8, GABRP, GBP1, GBP2, GBP4, GBP5, GBP6, GDF15, GJB1, GJB2, GJB5, GJB6, GLDC, GLRB, GNA15, GNAZ, GNLY, GPC3, GPC4, GPR15LG, GPR160, GPR68, GPR87, GZMA, GZMB, GZMH, HAS3, HAVCR2, HES6, HLA-DQA2, HOXB5, HOXB6, HOXB8, HOXB9, HOXD11, ICAM1, IFI16, IFI44, IFI44L, IFIT1, IFIT3, IFNG, IGFBP2, IGFBP5, IL12RB2, IL1A, IL1B, IL1RN, IL2RB, IL2RG, IL32, INHBB, IVL, KIF12, KLHDC7A, KLHDC7B, KRT13, KRT14, KRT15, KRT16, KRT17, KRT23, KRT24, KRT5, KRT6A, KRT6B, KRT6C, LAG3, LGALS4, LGALS7, LRIG1, LSP1, LY6D, LYLDT1, LYPD3, MAPK8IP1, MLPH, MMP12, MMP13, MMP9, MSI1, MSN, MUC13, MUC5B, NKG7, OAS2, OASL, OLR1, PAX8, PDCD1LG2, PDK4, PDPN, PEG10, PGLYRP3, PI3, PIGR, PIP5K1B, PKP1, PLA2G4E, PLCB4, PLEKHB1, PLS1, PNMA6A, PPP1R1B, PPP1R9A, PRF1, PRKAA2, PROM1, PSMB9, PTGES, RAC2, RCOR2, RGL3, RHCG, RHOV, RSAD2, S100A12, S100A2, S100A7, S100A8, S100A9, SAA1, SACK1A, SBSN, SCGB1D2, SCGB2A1, SCGB3A1, SERPINB13, SERPINB2, SERPINB3, SERPINB4, SERPINB5, SERPING1, SFN, SH3BGRL2, SLAMF7, SLAMF8, SLC10A6, SLC2A10, SLC34A2, SLC40A1, SLC44A4, SLC5A1, SLC6A20, SNAI2, SNCG, SORL1, SOX15, SOX17, SOX7, SPATA6, SPDEF, SPINK1, SPINK5, SPRR1A, SPRR1B, SPRR2A, SPRR2D, SPRR2E, SPRR3, ST6GALNAC1, STXBP6, TAP1, TEKT2, TFF3, TGM1, THBD, TMC5, TMEM125, TMEM40, TMEM45A, TMEM45B, TMPRSS11A, TMPRSS11D, TMPRSS2, TMT1A, TMT1B, TNNC2, TNS4, TREM2, TRIM2, TRIM22, TRIM29, TRIM54, TSPAN12, TSPAN8, TUBB6, UGT8, USH1C, VIL1, VSNL1, VTCN1, WFDC2, WFDC5, ZMYND10, ZNF683

Column: CAM4-14-e71278-s001.docx-2-Id
Genes (31): ADH1C, ANGPTL4, APOBEC3A, B4GALNT3, CA2, CCL5, CD2, CD3D, CD3E, CD53, CD7, CD8A, CDH3, CST7, FAM107A, FAM3B, FOXN1, FSCN1, GABRP, GJB2, GNAZ, GZMH, IL1A, IL1B, IL2RG, LAG3, LSP1, NKG7, SPRR3, VTCN1, ZNF683
